Paper: PMC12805961
Source: Rummagene, which extracts columns of genes from supplementary tables. Genes are given as human symbols even where the study used another organism, and not in the table's order.

Column: iovs-67-1-21.nxml-Table_1-Antigen
Genes (5): ARL13B RPE65 MITF TJP1 PRPF8

Column: iovs-67-1-21.nxml-Table_2-Gene
Genes (9): RPE65 GAPDH PRPF8 CCNB1 TP53 PRPF31 CLCN5 CLCN4 RGR
